Gene lists read by software from the paper's tables and supplementary files (Rummagene). Names were converted to human gene symbols, whatever the organism studied; row order is not kept.

Genes (409): AASS ABCA12 ABCA2 ABCB11 ABCC9 ABCG1 ABL1 ABLIM1 ACAA1 ACACA ACACB ACADM ACADS ACAN ACAT1 ACER3 ACOT8 ACOX2 ACSL1 ACSL4 ACSS1 ACTN1 ACTN2 ACTN4 ACTR1B ACVR2A ADAM17 ADAMTS3 ADAR ADCY2 ADCY3 ADCY6 ADCY8 ADH1A ADK ADM ADORA2B ADRA1B ADRA1D ADRA2A ADSS1 AFMID AGMAT AGPAT2 AGPAT3 AGRN AGTR2 AHCTF1 AHCY AIMP1 AIMP2 AK5 AKAP1 AKAP13 AKAP9 AKT1 AKT1S1 AKT2 AKT3 ALAS2 ALB ALDOB ALDOC ALG1 ALG10B ALMS1 AMACR AMOTL2 ANAPC11 ANGPT2 ANGPT4 ANK3 ANP32A AP1B1 AP1G1 AP1M1 AP2A2 AP2B1 APBB1IP APC APEX1 APH1A APH1B APIP APOA5 APP AQP2 ARFGAP1 ARFGEF2 ARHGEF12 ARIH1 ARSL ATF1 ATF2 ATF4 ATF6 ATG12 ATP10B ATP10D ATP1B3 ATP2A2 ATP2A3 ATP5F1A ATP5F1B ATP5F1C ATP6V0A4 ATP6V0B ATR ATRIP AURKB AVP B3GALT6 B3GAT1 B3GNT2 B3GNT4 B4GALT3 BAD BBC3 BCAR1 BCL2 BGN BMP2 BOC BRAF BRCA1 BRCA2 BSG BTK BTRC C1QC C3 C4A CAB39 CAB39L CACNA1G CADM1 CALD1 CALM1 CALM2 CALM3 CAMK2A CAMK2B CANX CAP1 CAPZA1 CARD11 CARD9 CASP1 CASP3 CASP6 CASP9 CBX3 CCL16 CCNB1 CCNC CCND1 CCND3 CCNE1 CCNE2 CCNH CCNT1 CCNT2 CCR6 CCT2 CCT3 CCT4 CD207 CD247 CD2BP2 CD3D CD3E CD4 CD86 CDA CDC25A CDC40 CDC42 CDC45 CDC6 CDC7 CDH1 CDK1 CDK7 CDK9 CENPH CFLAR CGA CGB5 CHAT CHEK1 CHKB CHMP3 CHPF CHRNA2 CHRNA3 CHUK CLDN11 CLTB CNOT2 COASY CPSF1 CPSF2 CPSF6 CPT1A CREB1 CREBBP CRK CRMP1 CSF2RA CSF2RB CSH1 CSNK1A1 CTNNB1 CTRB2 CTSK CUBN CUL1 CYLD CYP11B2 DARS2 DBH DCP1A DCP2 DDB1 DDX20 DEFB1 DFFB DGKA DHCR7 DIS3 DLD DLL1 DMD DNA2 DNAJC5 DOLPP1 DPM3 DPP4 DPYS DROSHA DSCAML1 DUSP3 DUSP6 E2F1 E2F2 EDEM1 EEF1B2 EGF EGFR EGLN2 EHMT2 EIF2S2 EIF4E EIF4G1 EP300 ERBB4 ERCC1 ERCC2 ESR2 EXOC1 EXOSC1 EXT2 F10 F11R F13B F2 F7 FABP4 FAM153A FANCD2 FASN FAU FBLIM1 FCER1G FEN1 FGB FGF1 FGF10 FGF17 FGF18 FGF2 FIG4 FLT4 FSHR FYN G6PC2 GABBR1 GABBR2 GABRA2 GATA4 GBP2 GCG GCKR GCLM GH1 GINS2 GJA3 GLB1 GMNN GNA14 GNA15 GNAI3 GNB1 GNB2 GNB3 GPC1 GPR17 GPX1 GRB10 GRB2 GTF2F1 GTF3C2 GTF3C3 GUCY1B1 GUSB H2AZ1 H3-3A HEXA HLA-A HMGA1 HRAS HSD17B3 HSP90AB1 HSPA1B HTR1D IFNA14 IFNGR2 IGF2 IKBKB IKBKG IL6R IL7 INPP5K IRAK2 IRF3 IRF7 ITGB3 ITGB3BP JUN KAT2B KCNA2 KCNK13 KCNMB3 KCNQ2 KIF18A KPNB1 KRAS KYAT1 LIG1 LIG3 LIG4 LPAR6 LPCAT3 LPCAT4 LRP8 MAP3K7 MAPDA MAPK11 MBD4 MBOAT1 MT-CO3 MTM1 MTMR2 MUC12 MYD88 NCBP1 NCK1 NCOR2 NEDD1 NELFB NFKBIA NQO1 NUP133 OPN1MW2 PAPSS2 PCNA PIGB PLA2G12A PLXNA1 PMEPA1 POLA1 POLA2 POLD2 POLR1C POLR1D POLR2A PRKAB1 PRKACB PTGDR RAB3A RHAG RIGI RIMS1 RPS27A SLC11A1 SLC12A2 SLC13A2 SLC14A1 SLC15A3 SLC18A2 SLC1A5 SLC22A12 SLC22A2 SLC27A1 SLC2A11 SLC30A3 SLCO1A2 STX10 TBCB
Column: pone.0123047.s007.xlsx-Table_S6_C2_CPREACTOME_trt_5_--Unnamed_12

Genes (447): ABCA2 ABCA3 ABCB4 ABCG5 ABLIM3 ACACB ACAD8 ACADVL ACHE ACLY ACOT8 ACOX1 ACOX2 ACSL3 ACSL5 ACSS2 ACTN1 ACTN2 ACVR2B ADAM17 ADARB1 ADCY1 ADCY3 ADCY4 ADCY8 ADH1A ADH1B ADM2 ADORA3 ADRA1D ADRA2A ADSL AGL AGO1 AGPAT3 AGPAT4 AIMP2 AKAP10 AKAP13 AKAP5 AKAP9 AKR1C4 AKT1S1 AKT2 AKT3 ALB ALDH6A1 ALDOC ALG10 ALG11 ALMS1 AMD1 AMPD1 ANAPC13 ANAPC2 ANGPT4 ANXA1 AP1G1 AP1M1 AP1M2 AP2A1 AP2B1 AP2M1 APAF1 APBB1IP APH1A APH1B APOB AQP3 ARAP1 ARHGAP4 ARHGEF6 ARIH1 ARSA ARSB ARSF ART1 ASNS ATF2 ATG5 ATIC ATM ATP10D ATP11A ATP2A3 ATP2B2 ATP5F1B ATP5F1D ATP5MC1 ATP6V0B ATP6V0C ATP6V0D1 AVP B2M B3GAT1 B3GAT2 B3GNT3 B3GNT5 B4GALT1 B4GALT4 B9D2 BAAT BAK1 BCAP31 BCAR1 BCL2 BCL2L1 BHLHE40 BHMT BLM BLVRA BMP1 BMPR1A BPNT1 BRCA2 BRIP1 BSG BTC BTLA C1S C4BPA CAB39L CACNA1H CACNB2 CADM2 CALD1 CALM1 CALM2 CALM3 CALR CAMK2B CAMK2D CAP2 CAPZA2 CARS1 CASC3 CASP1 CASP3 CASP7 CASP9 CBL CCL17 CCNB1 CCNB2 CCND1 CCND3 CCNE1 CCNE2 CCNH CCNT1 CCNT2 CCT2 CCT3 CCT4 CCT5 CD160 CD28 CD2AP CD36 CD3D CD3E CD3G CD4 CD72 CD80 CDC25A CDC25C CDC40 CDC42 CDC45 CDC6 CDH10 CDK1 CDK2 CDK5 CDK7 CDK8 CENPI CERS2 CGB8 CHEK2 CHKA CHMP4A CHPF2 CHRNA3 CHRNA4 CHUK CLDN12 CLP1 CLPS CLTA CLTC CMPK1 CNOT3 COPA COX4I1 CP CPSF2 CPSF3 CREB1 CREBBP CRK CRKL CS CSF2RB CSNK1A1 CSPG4 CTDP1 CTNNB1 CTSG CTSL CUL1 CUL2 CUX1 CXCR4 CYB5A CYP11A1 CYP17A1 CYP27A1 DAPK1 DCC DCK DCP2 DDB2 DDC DDX6 DEFB103A DGKB DIDO1 DIS3 DLG1 DLL1 DLL4 DLST DNAJC5 DOK1 DOK2 DPM1 DPYSL2 DSG1 DUSP3 DUSP4 DUSP7 E2F2 E2F3 EARS2 EBP EDEM2 EEF1D EEF2K EGFR EGLN3 EHMT2 EIF2AK2 EIF2S3 EIF4EBP1 ELOVL3 ENO1 ERAP1 ERBB2 ERCC2 ERCC3 EREG ESRRA ETF1 EXOC2 EXOSC1 EXOSC2 F11 F2 F2R F9 FADD FAU FBXO5 FEN1 FERMT2 FFAR1 FGA FGF10 FGF17 FGF18 FGF19 FGF2 FGF20 FGG FKBP1A FOXA2 FRS2 FYN G6PC3 GAB2 GABBR2 GABRA3 GAD1 GCGR GEMIN2 GGCT GH1 GHRL GINS1 GINS4 GIP GJA4 GLCE GLS GNA15 GNAO1 GNAQ GNB1 GNB2 GNB3 GNB4 GNRH1 GNS GPAA1 GPC2 GPRC6A GRB2 GRK2 GRSF1 GTF2F2 GTF3C3 GTF3C4 H1-0 H2AC4 HAS1 HEXB HLA-A HLA-B HMGB1 HRAS HSD3B1 HSP90AA1 HSPA8 HTR1E IFIH1 IFNA16 IGFALS IKBKB IKBKG IL6ST IL7R INPP4B INPP5E INPPL1 INS IRAK1 IRF7 IRS1 JAK1 KCNA3 KCNK16 KCNMB1 KCNMB4 KCNQ3 KDR KIF20A KIT KNL1 KPNA1 KRAS KYAT1 LCK LDHA LIG1 LIPE LPCAT4 LPGAT1 MAP2K1 MAP2K4 MAPK1 MAPK11 MAPK12 MAPK14 MAPK8 MBD4 MBOAT2 MCM8 MED1 MPG MTMR2 MTMR4 MUC13 MYBPC1 MYD88 NCBP2 NCK2 NCSTN NELFB NFKBIA NGF NRP1 NT5C NTN1 NUMA1 NUP107 NUP153 OAZ1 OPN1SW P2RY1 PANK1 PARP1 PCNA PDHA1 PIGC PLA2G10 PLAAT3 PLXNA2 POLA2 POLD1 POLD3 POLR1D POLR2B POLR2E PPM1A PPP1CA PRKAB2 PRKACG PSMA1 PTGDR2 PTGER1 PTK2 RHCG RIGI RIMS1 RPS27A SELENOI SLC12A4 SLC13A3 SLC14A2 SLC15A4 SLC18A2 SLC18A3 SLC22A15 SLC27A4 SLC2A12 SLC30A1 SLC30A5 SLC36A1 SLC6A1 SLCO1B1 SNAP25 STX11 SULT1A1 TBCC TSG101
Column: pone.0123047.s007.xlsx-Table_S6_C2_CPREACTOME_trt_5_--Unnamed_13

Genes (457): ABCA3 ABCA4 ABCA6 ABCC3 ABCG8 ACADL ACADSB ACOX1 ACSL1 ACSL4 ACSL6 ACTN2 ACTN4 ACVR1B ADAR ADCY1 ADCY2 ADCY4 ADCY5 ADH1A ADH1C ADORA1 ADRA1A ADRA2A ADRA2B ADSS2 AGO1 AGO2 AGPAT1 AGPAT4 AGPAT5 AGRN AGT AKAP13 AKAP9 AKR1C4 AKR1D1 AKT2 AKT3 ALG10B ALG12 ALMS1 AMER1 AMN AMPD2 ANAPC1 ANAPC2 ANAPC4 AP1M1 AP1M2 AP1S1 AP2A2 AP2M1 AP2S1 APC APH1A APH1B APIP APLNR APOB APOBEC1 APOC2 AQP4 ARAP2 ARHGEF11 ARRB1 ARSB ARSG ATF1 ATF3 ATF6 ATP11A ATP11B ATP2B2 ATP2B3 ATP5F1C ATP5F1E ATP6V0C ATP6V0D1 ATR AUH B2M B3GALT6 B3GAT2 B3GAT3 B3GNT4 B3GNT6 B4GALT5 BAD BAX BCAR1 BCL2L11 BCS1L BHLHE40 BHLHE41 BIRC2 BIRC5 BLVRB BMPR1B BRCA1 BSG BTK BTRC C2 C4BPB CABLES1 CACNA1I CACNB3 CADM1 CALCA CALM1 CALM2 CALM3 CAMK2A CAMK2D CARS1 CASC3 CASP1 CASP10 CASP2 CASP8 CAV1 CBS CCL19 CCNA1 CCNB1 CCNB2 CCND1 CCND2 CCNE2 CCNH CCNT1 CCNT2 CCT3 CCT4 CCT5 CCT6A CD14 CD151 CD19 CD247 CD36 CD3E CD3G CD4 CD44 CD80 CD86 CDC25A CDC25C CDC42 CDC45 CDC6 CDH11 CDH15 CDK1 CDK2 CDK4 CDK7 CDK8 CDK9 CDKN1A CDT1 CENPA CENPK CEP43 CER1 CERS3 CHKB CHMP4B CHRNA4 CHRNA5 CHST11 CLDN14 CLP1 CLTC CLTCL1 CMA1 CNDP2 CNOT10 CNOT4 COL10A1 COL1A1 COPB1 COX5A CPSF1 CPSF3 CPSF7 CPT1A CRK CRP CSF2 CSK CTDP1 CTNNB1 CTPS1 CTSS CUBN CUL1 CYB5R3 CYP11B1 CYP19A1 CYP39A1 D2HGDH DAPK1 DAPK2 DARS1 DCN DCTD DDIT3 DDOST DECR1 DEFA1 DEFB103B DGKD DHFR DIO1 DIS3 DLG3 DLL4 DOCK1 DPM2 DPYSL3 DSG2 DUSP3 DUSP4 DUSP6 DVL2 E2F3 EDC3 EDEM3 EEF2K EGLN1 EIF3A EIF4A1 EIF4B EIF4E EIF4G1 ELANE ELK1 ENO2 EP300 EPAS1 ERBB2 ERBB3 ERCC1 ERCC2 ERCC3 ESRRB ETNK1 EXOC3 EXOSC1 EXOSC2 EXOSC3 F12 F2RL2 F5 FABP6 FADD FAM153A FARS2 FAS FDFT1 FEN1 FGB FGF1 FGF17 FGF18 FGF19 FGF2 FGF20 FGF23 FH FKBP6 FLNC FN1 FOXA2 FOXA3 FSHB FURIN FYN G6PC1 GAB1 GAB2 GABRA4 GAD1 GAD2 GART GATA4 GCG GCK GEMIN4 GGT1 GH2 GHRH GINS2 GJA5 GLS2 GNAI1 GNAQ GNAT1 GNB1 GNB2 GNB3 GNB4 GNB5 GNRH2 GP1BA GPC1 GPC3 GPR119 GPR17 GRB14 GRB2 GRM1 GTF2A1 GTF2F1 GTF2H1 GTF3C4 GTF3C5 GUK1 GYG1 H1-1 H2AC6 H2AX HAS2 HERC5 HEXA HLA-A HLA-B HLA-C HMGB1 HMMR HRAS HSD3B2 HSP90AB1 HSPB1 HTR1F IFNA1 IFNA17 IFNB1 IGFBP1 IKBKB IKBKG INPP5E INS INSR IRAG1 IRS2 JAG1 JAK1 JAK2 KCNA4 KCNK17 KCNMB2 KIDINS220 KIF22 KITLG KYAT3 L1CAM LDHB LIG3 LIMK1 LY96 LYN MAML1 MAP2K1 MAP2K2 MAP2K3 MAP2K7 MAPK1 MAPK10 MAPK12 MAPK13 MAPK3 MBD4 MBOAT2 MCM2 MCM8 MEFV MPG MRC1 MTMR4 MTMR7 MUC15 MUTYH MYBPC2 NCBP1 NCOA1 NCSTN NGF NGFR NHP2 NRP1 NT5C1A NUP133 NUP155 OAZ2 OCRL OPN3 ORAI1 ORC1 P2RY10 PAK1 PANK2 PDHB PECAM1 PELI1 PGAP1 PIGF PIP5K1C PITPNA PLA2G10 PLA2G12A PLA2G1B PLXNB3 PMEPA1 POLA1 POLD2 POLD4 POLR2C POLR2E POLR2F PPM1A PPP1CB PPP2CA PRKAA1 PRKAG1 PRKG1 PSMA2 PTGER2 PTK2B SLBP SLC10A6 SLC12A5 SLC13A5 SLC16A10 SLC17A7 SLC18A1 SLC22A16 SLC22A2 SLC27A6 SLC2A2 SLC30A2 SLC30A7 SLC36A2 SLC5A7 SLC6A11 SLCO1B3 STX12 STX1A SULT1A2 TAB1 TBCD TLR7 TUBG1 UBA52
Column: pone.0123047.s007.xlsx-Table_S6_C2_CPREACTOME_trt_5_--Unnamed_14

Genes (472): ABCA4 ABCA6 ABCA7 ABCD1 ABHD5 ACADM ACAT1 ACOX2 ACSL1 ACSL5 ACTN4 ACVR1C ADCY1 ADCY2 ADCY3 ADCY5 ADCY6 ADH1B ADH4 ADORA2A ADRA1B ADRA2A ADRB1 ADSS1 AGER AGO2 AGO3 AGPAT2 AGPAT5 AGT AGTR1 AKAP5 AKR1D1 AKT3 ALB ALCAM ALDOA ALG11 ALG13 AMACR AMPD3 ANAPC1 ANAPC10 ANAPC4 ANAPC5 AP1M2 AP1S1 AP1S2 AP2B1 AP2S1 APH1A APH1B APOA1 APOC3 APP APPL1 AQP5 ARAP3 ARHGAP4 ARHGEF12 ARRB2 ARSH ARSL ATF2 ATF4 ATP11B ATP11C ATP1B1 ATP2B3 ATP5F1D ATP5PB ATP6V0D1 ATP6V0D2 B3GAT1 B3GAT3 B3GNT7 B4GALT6 B4GALT7 BBC3 BCAT1 BCL10 BHLHE41 BID BIRC3 BLNK BMPR2 BMX BRAF BRCA1 BRCA2 BTC BUB1 C3 CABLES2 CACNA1S CADM2 CALCB CALM2 CALM3 CAMK2A CAMK2B CARS2 CASP4 CASP8 CASP9 CBL CCAR1 CCL2 CCNA2 CCND3 CCNH CCNT2 CCR5 CCT4 CCT5 CCT6A CCT7 CD14 CD200R1 CD274 CD3G CD4 CD46 CD86 CDC25A CDC6 CDH1 CDH12 CDH2 CDK1 CDK19 CDK4 CDK5 CDK5RAP2 CDK6 CDK9 CDKN1A CDKN1B CDKN2B CDO1 CENPH CENPN CERS4 CHMP4C CHPT1 CHRNA5 CHRNA6 CHST12 CHUK CIITA CLASP1 CLDN15 CLNS1A CLTA CNOT2 CNOT6 COL10A1 COL11A1 COL1A2 COMT COPB2 COX5B CPOX CPSF1 CPSF2 CPSF7 CPT1B CREBBP CRK CSF2RA CSH1 CSK CST3 CSTF1 CTDSP2 CTLA4 CTPS2 CUL1 CYBA CYP11A1 CYP11B2 CYP1A1 CYP1B1 CYP46A1 DAB2 DAPK2 DAPK3 DBF4 DBNL DEFA1B DEFB104A DGKE DHFR DHODH DHX38 DIO2 DLAT DNAJC3 DOK1 DPM3 DPYSL4 DRAP1 DSG3 DUSP4 DUSP6 DUSP7 ECHS1 EDC4 EEF1E1 EEF1G EGLN2 EHMT2 EIF3B EIF4A2 EIF4B EIF4E EIF4G1 ELL ELOVL1 ENAH ENO3 ENOPH1 ERBB2 ERBB4 ERCC2 ERCC3 ERCC4 ERCC6 ESRRG ETNK2 EXOC4 EXOSC2 EXOSC3 EXOSC4 EZR F13A1 F2 F2RL3 FASLG FAU FBXW11 FBXW7 FDPS FGA FGF10 FGF17 FGF18 FGF19 FGF2 FGF20 FGF22 FGF23 FGF4 FGFR1OP2 FGG FOXA3 FOXO1 FRAT1 FURIN FYN G6PC2 GABRA5 GAD2 GANAB GCG GCKR GEMIN5 GGCX GGT5 GHR GHRHR GINS4 GJA8 GLP1R GLUD1 GMNN GMPS GNAI1 GNAI2 GNAT2 GNB1 GNB2 GNB3 GNB5 GNG10 GNRHR GP1BB GPAT4 GPC2 GPC4 GRB2 GRIA1 GRIK1 GRM2 GTF2A2 GTF2F2 GTF2H2 GTF3C5 GYG2 H1-5 H2AC7 H2AX H2AZ1 H3-3B HAAO HAS3 HBEGF HDAC3 HEXA HEXB HIF1A HLA-B HLA-C HLA-DPA1 HLA-F HMGA1 HMGB1 HRAS HSP90AB1 HSP90B1 HSPA8 HTR2A HYAL1 IDH2 IFIH1 IFNA10 IFNA2 IGFBP2 IKBKE IKBKG IL1A ILK INHA INPP5J INSR IQGAP1 ISL1 ITGA3 ITPR2 JAG1 JAG2 JAK2 JAK3 KCNA5 KCNK18 KCNMB3 KIDINS220 KIF23 KLF4 KRAS LATS1 LCK LFNG LHB LIG1 LIMK1 LIMK2 LPAR4 LTB4R LZTS1 MAML2 MAP2K2 MAP2K6 MAP3K7 MAPK1 MAPK11 MAPK13 MAPK14 MAPK3 MBD4 MCM3 MGLL MKNK1 MLST8 MPG MRC2 MTM1 MUC16 MUTYH MYH3 NCBP1 NCBP2 NCOA2 NELFB NGF NGFR NLRP3 NOCT NRG1 NRP2 NT5C1B NT5C2 NT5C3A NTHL1 NUP107 NUP153 NUP188 OAZ3 OPN4 ORC1 ORC2 P2RX1 P2RY11 PAK2 PANK3 PARD3 PCNA PDE10A PDE4B PDHX PECAM1 PELI2 PHLPP1 PI4K2A PIGA PIGG PIK3C2A PLA2G10 PLA2G12A PLA2G2A PLA2G4A PLAAT3 PLCG1 PLXNA1 PLXNC1 POLA2 POLD3 POLE POLR2D POLR2F POLR2H PPP1CA PPP1CC PPP2CB PRKAA2 PRKAG2 PRKCI PSEN1 PSMA1 PSMA3 PTGER3 PTPN6 RAF1 RELA RIPK1 RPS27A SLC10A1 SLC11A1 SLC12A6 SLC16A1 SLC17A1 SLC18A2 SLC1A1 SLC28A1 SLC2A3 SLC30A3 SLC30A8 SLC38A1 SLC67A1 SLC6A12 SLCO1C1 SNAP25 SNRPB STX16 STXBP1 SULT1A3 TAB1 TAB2 TBCE TLR8 TUBG2 VPS28
Column: pone.0123047.s007.xlsx-Table_S6_C2_CPREACTOME_trt_5_--Unnamed_15

Genes (476): ABCA6 ABCA7 ABCA9 ACADS ACMSD ACOX3 ACSL6 ACVR2A ADCY2 ADCY3 ADCY4 ADCY6 ADCY7 ADH1C ADH6 ADORA2B ADRA1D ADRA2A ADRA2B ADRB2 AGO3 AGO4 AGPAT3 AGXT2 AIM2 ALAS1 ALB ALDOA ALDOB ALG12 ALG14 AMER1 AMPD1 ANAPC10 ANAPC11 ANAPC5 ANAPC7 ANK1 ANXA1 AP1S1 AP1S2 AP2A1 AP2M1 AP3B1 APH1B APOA2 APOC2 APOE APRT AQP6 ARF1 ARHGAP1 ARHGAP10 ARHGAP4 ARHGEF1 ARHGEF11 ARHGEF16 ARSF ARSI ATG12 ATP11C ATP12A ATP1B2 ATP2A1 ATP5F1E ATP5MC1 ATP6V0D2 ATP6V0E1 AVP B2M B3GAT2 B3GNT8 B4GALT1 B4GALT7 BAAT BCAN BCAT2 BCL2 BLK BMF BRCA2 BTRC BUB1B C4A CACNA1A CACNB1 CACNG2 CALCRL CALM1 CALM3 CAMK2A CAMK2B CAMK2D CAPZA1 CARD9 CASP3 CASP8 CASP9 CBL CCL20 CCNB1 CCNC CCNE1 CCNH CCT5 CCT6A CCT7 CCT8 CD151 CD180 CD226 CD28 CD4 CD55 CDC25A CDC25B CDC25C CDC40 CDC42 CDC7 CDH10 CDH13 CDH4 CDK1 CDK2 CDK4 CDK5R1 CDK5RAP2 CDK7 CDKN1A CDKN1B CDKN2B CDT1 CENPI CENPO CER1 CERS5 CHCHD4 CHEK1 CHMP5 CHRNA6 CHRNB2 CHST13 CHUK CLDN16 CLOCK CLP1 CLTC CNDP2 CNOT10 CNOT3 CNOT7 CNTN1 COL11A1 COL11A2 COL1A1 COPE COX6A1 CPAP CPSF2 CPSF3 CPT2 CREB1 CRK CSF2RB CSK CSN2 CSTF1 CSTF2 CTDP1 CUL7 CYBB CYP11B1 CYP17A1 CYP1A2 CYP21A2 CYP8B1 DAPK3 DARS1 DCC DCP2 DEFA3 DEFB104B DGKG DHFR DIO3 DLD DMC1 DNM1 DPYD DPYSL5 DSP DTYMK DUSP6 DUSP7 E2F1 E2F4 ECI1 EEF2 EEF2K EGLN3 EIF3C EIF4A3 EIF4E EIF4EBP1 ELAVL1 ELK1 ELOVL2 ENAH EPRS1 ERCC2 ERCC3 ERCC5 ERCC6 EREG EVL EXOC5 EXOSC3 EXOSC4 EXOSC5 F13B F8 FAM153A FANCA FBP1 FCER1G FCGR1A FECH FGA FGB FGF17 FGF19 FGF2 FGF20 FGF22 FGF23 FGF4 FGF5 FGR FN1 FOXH1 FOXO1 FRAT2 FUT8 FYN G6PC3 GAB2 GABRA6 GAPDH GAS2 GCH1 GCK GEMIN6 GFPT2 GGPS1 GGT7 GIP GJA9 GLS GLUL GNA11 GNAI2 GNAI3 GNAS GNAZ GNB2 GNB3 GNB4 GNG10 GNG11 GNG12 GNG13 GOT1 GP5 GPAT4 GPC3 GPC5 GRB7 GRIA2 GRIK2 GRM3 GSPT2 GTF2B GTF2F1 GTF2H1 H1-2 H2AC4 H2AC8 H2AZ1 HARS2 HCK HDAC1 HEXA HEXB HIF3A HK1 HLA-C HLA-DPA1 HLA-DPB1 HLA-F HLA-G HNF4A HRAS HSP90AA1 HSPA5 HTR2B HYAL2 IDH3A IDO1 IFNA14 IFNA21 IGFBP3 IKBKB IKBKE IL1B IL2 IMPDH1 INHBA INPP5K IRAK1 IRF3 IRS1 ITGA1 ITGA2B ITGB1 ITPR3 JAG2 JAK2 JAML KCNA6 KCNK2 KCNMB4 KERA KIDINS220 KIF26A KIRREL2 KLK2 KRAS LATS2 LCK LEP LGALS3 LGMN LHB LIG1 LIG4 LIMK1 LPAR6 LPIN1 LSM2 LTB4R2 LZTS1 MAML3 MAN1B1 MAP2K1 MAP3K7 MAPK1 MAPK10 MAPK11 MAPK14 MAPK3 MAPK7 MAPKAPK2 MARCKS MCM4 MED1 MFNG MGAT4A MPG MTMR1 MTOR MUC17 MUTYH MYH6 NCBP2 NCK1 NCOA3 NELFB NFKB2 NGFR NOTCH2 NRG2 NT5C2 NT5E NTHL1 NUP133 NUP155 NUP205 ODC1 OGG1 OPN5 ORC1 ORC2 ORC3 P2RX7 P2RY12 PAK4 PANK4 PARD6A PCK1 PDE11A PDE4C PDGFC PDHA1 PDK1 PELI3 PI4K2B PIAS1 PIGB PIGH PIK3C3 PIK3R1 PLA2G12A PLA2G1B PLA2G2D PLAAT3 PLCG1 PLIN1 PLXNA2 PLXND1 POLA1 POLD1 POLD4 POLE2 POLR1C POLR2A POLR2E POLR2H POLR2K POMC PPP1CB PPP1R15A PPP2CA PPP2R1A PRKAB1 PRKAG3 PRKCI PSEN2 PSMA1 PSMA2 PSMA4 PTEN PTGER4 RAB3A RAP1A RIPK1 RIPK2 RPS27A SIRPA SLC10A2 SLC12A7 SLC13A1 SLC16A3 SLC17A5 SLC1A6 SLC22A2 SLC28A2 SLC2A4 SLC30A5 SLC38A2 SLC39A1 SLC6A14 SLCO2A1 SNRPD3 STIM1 STX1A SULT1A4 SYN1 TAB2 TAB3 TICAM1 TLR9 TRPC3 TUBA1A TUBGCP2 VPS37A
Column: pone.0123047.s007.xlsx-Table_S6_C2_CPREACTOME_trt_5_--Unnamed_16

Genes (492): ABCA7 ABCA8 ABCD1 ABCG1 ACADVL ACVR2B ADCY3 ADCY4 ADCY5 ADCY7 ADCY8 ADH4 ADH7 ADORA3 ADRA2A ADRA2B ADRB3 AGO4 AGPAT1 AGPAT4 AGPS AK1 AKT1 ALDOC ALG13 ALG2 AMACR AMN AMPD2 ANAPC1 ANAPC11 ANAPC2 ANAPC7 ANGPTL4 ANK3 AP1S2 AP2A1 AP2A2 AP2S1 AP3B1 AP3S1 APOA1 APOA5 APOC3 APP AQP7 ARHGAP10 ARHGDIA ARHGEF11 ARHGEF12 ARHGEF17 ARRB1 ARSG ARSJ ATF6 ATG5 ATM ATP12A ATP1A1 ATP1B3 ATP2A2 ATP5PB ATP5PD ATP6V0E1 ATP6V1A AURKA AVPR1A B3GAT3 B3GNT9 B4GALT2 BAD BCAN BCKDHA BCL2L1 BGN BLNK BRIP1 BUB1B BUB3 C4BPA CACNB2 CACNG3 CALM2 CAMK2A CAMK2B CAMK2D CAPZA2 CARD11 CASP1 CASP6 CASP9 CBLB CCL21 CCNB1 CCNB2 CCNE2 CCT6A CCT7 CCT8 CD247 CD2AP CD2BP2 CD3D CD44 CD55 CDC14A CDC16 CDC25B CDC25C CDC45 CDH11 CDH15 CDK1 CDK2 CDK4 CDK7 CDK8 CDKN1A CDKN1B CDON CDT1 CENPK CENPP CEP135 CERS6 CFB CFL1 CGN CH25H CHEK2 CHMP6 CHRDL1 CHRNA7 CHRNB3 CHST15 CHUK CKS1B CLDN17 CLTA CNOT2 CNOT4 CNOT8 COL11A2 COL12A1 COL1A2 COPG1 COQ2 COX6B1 CPAP CPSF3 CPSF7 CREB1 CREBBP CRKL CSAD CSNK2A1 CSTF2 CSTF3 CTDP1 CUL1 CXXC1 CYP11B2 CYP19A1 CYP1B1 CYP27A1 DARS2 DCC DCK DDIT3 DEFA4 DEFB105A DES DGKH DHFR DLK1 DLST DNAL4 DNM1 DNM2 DPYS DUSP3 DUSP7 DYNLL1 E2F2 E2F3 E2F5 EIF1AX EIF3D EIF4B EIF4E EIF4EBP1 EIF4G1 ELK1 ELL ELOVL1 ELOVL3 ELOVL5 ENO1 ENPP1 EP300 ERCC3 ERCC4 ERCC6 EVL EXOC6 EXOSC1 EXOSC4 EXOSC5 EXOSC6 F2 F9 FANCB FARSA FAU FBP2 FCGR1A FES FGF18 FGF2 FGF20 FGF22 FGF23 FGF3 FGF4 FGF5 FGF6 FGG FOXO3 FRAT1 FYB1 FYN GABRB1 GAPDHS GCHFR GCK GCLC GEMIN7 GIPR GJB1 GLRX GLS2 GMPPA GNA12 GNAO1 GNAQ GNAS GNB1 GNB3 GNB4 GNB5 GNG10 GNG11 GNG12 GNG2 GNPAT GOT1 GP9 GPC4 GPC6 GPR119 GRB2 GRIA3 GRIK3 GRM4 GSN GSS GTF2E1 GTF2F2 GTF2H1 GTF2H2 GTF2H3 H1-3 H2AC14 H2AC4 H2AC6 H2AX HADH HDAC10 HEXB HJV HK2 HLA-A HLA-DPA1 HLA-DPB1 HLA-DQA1 HLA-F HLA-G HMBS HMGCR HNF1A HNF4G HRAS HSD3B7 HSP90AA1 HSPG2 HTR2C HYAL1 IARS2 IDH3B IDO2 IFNA16 IFNA4 IGFBP4 IKBKG IL1R1 IL2 IL2RA IMPDH2 INHBB INPPL1 IPO5 IRAG1 IRAK2 IRF3 IRF7 IRS2 ITGA2B ITGB3 ITGB5 IYD KCNA7 KCNK3 KIF2A KIRREL3 KLKB1 KRAS L1CAM LCK LHCGR LIG4 LIMK2 LIMS1 LMAN1 LPIN2 LSM1 LUM LYN LYVE1 MAGED1 MAMLD1 MAN2A1 MAP2K1 MAP2K2 MAPK1 MAPK11 MAPK14 MAPK3 MAPK8 MAPKAPK3 MASP1 MCM10 MCM2 MCM5 MDC1 MEFV MGAT4B MLEC MRI1 MTMR14 MUC19 MUTYH MYH10 MYH8 NCBP1 NCOA1 NCOA6 NCSTN NELFB NFIB NFKBIA NOCT NOTCH2 NOTCH3 NRAS NRCAM NRP1 NT5E NT5M NTHL1 NTN1 NUP107 NUP153 NUP188 NUP210 OGG1 ORC2 ORC3 ORC4 OXER1 P2RY1 P2RY13 PABPC1 PAK1 PAK6 PANX1 PAX6 PDE1A PDE4D PDHB PDIA3 PDK2 PEDS1-UBE2V1 PGM1 PI4KA PIGC PIGL PIK3C2A PIK3R2 PIK3R4 PLA2G1B PLA2G2A PLA2G2E PLAAT3 PLCB1 PLXNA3 POLA2 POLB POLD2 POLR1D POLR2B POLR2F POLR2K POLR2L PPCDC PPP1CA PPP1CC PPP2CA PPP2CB PPP2R1B PRIM1 PRKAB2 PRKCZ PRL PROC PSEN1 PSENEN PSMA1 PSMA2 PSMA3 PSMA5 PTGFR PTPN1 PTPN6 RAP1B RBX1 RELA RFC2 RGR RHEB RIMS1 RNF41 RPA1 RPS27A SEMA3E SIRPB1 SKI SLC13A2 SLC15A1 SLC16A7 SLC17A6 SLC1A7 SLC22A1 SLC22A3 SLC27A5 SLC28A3 SLC2A5 SLC30A7 SLC38A3 SLC39A10 SLC44A1 SLC6A15 SLCO2B1 SNRPE SOCS3 SRD5A1 STX1B STXBP1 SULT1B1 SYN2 TAB3 TBK1 THEM4 TICAM2 TLR3 TNF TRAF6 TRPC3 TRPC4 TUBA1B TUBGCP3 VEGFA VPS37B
Column: pone.0123047.s007.xlsx-Table_S6_C2_CPREACTOME_trt_5_--Unnamed_17

Genes (491): ABCA8 ABCA9 ABCG5 ACAT1 ADCY4 ADCY5 ADCY6 ADCY8 ADCY9 ADH6 ADI1 ADIPOQ ADRA1A ADRA2B AGO1 AGPAT2 AGPAT5 AK2 AK3 AKT1S1 AKT2 ALDH1A1 ALG14 ALG3 AMACR AMPD3 AMY1A ANAPC10 ANAPC2 ANAPC4 ANKRD1 AP2A1 AP2A2 AP2B1 AP3S1 AP4B1 APOA1 APOB APOE APP AQP8 ARHGAP11A ARHGEF1 ARHGEF12 ARHGEF16 ARHGEF18 ARHGEF25 ARIH2 ARSH ARSK ATP1A1 ATP1A2 ATP2A3 ATP5MC1 ATP5ME ATP6V0D1 ATP6V1A ATP6V1B1 ATR AURKB AVPR1B B4GALT3 BAAT BAK1 BCKDHB BCL2 BCL2L11 BGN BLOC1S1 BSG BTC BTK BUB3 C4BPB CACNB3 CACNG4 CALM3 CAMK2B CAMK2D CASP2 CASP7 CASP9 CBX5 CCL22 CCN2 CCNH CCT7 CCT8 CD19 CD24 CD34 CD3E CD47 CDC16 CDC23 CDC40 CDC45 CDC6 CDH12 CDH18 CDIPT CDK1 CDK9 CDKN1A CDKN1B CEBPB CENPN CENPQ CEP135 CEP164 CERT1 CFD CFH CHEK1 CHMP7 CHRM1 CHRNA9 CHRNB4 CHST3 CHUK CIITA CLDN18 CLOCK CLTC CNOT3 CNOT6 CNTN1 COL12A1 COL13A1 COL2A1 COPZ1 COX17 COX6C CPSF1 CPSF7 CREB1 CRMP1 CRY1 CSF2 CSK CSNK2A2 CSPG4 CSTF1 CSTF3 CTH CTNNA1 CUL1 CXCL12 CYLD CYP17A1 CYP21A2 CYP27A1 CYP39A1 CYP7A1 DCP1A DCTN1 DEFA5 DEFB105B DGKI DGUOK DHFR DIDO1 DIS3 DLL1 DMD DNA2 DNM1 DNM2 DUSP3 DUSP4 DUT DYNLL2 DYRK1A E2F3 E2F4 EARS2 EIF2B1 EIF3E EIF4A1 EIF4E EIF4E2 EIF4G1 ELK1 ELL ELOVL2 ELOVL4 ENO2 EP300 EPAS1 ERCC2 ERCC5 ERCC6 ERCC8 EXOC8 EXOSC2 EXOSC5 EXOSC6 EXOSC7 F3 FADS1 FANCC FARSB FASN FGA FGF2 FGF20 FGF22 FGF23 FGF3 FGF4 FGF6 FGF8 FH FN1 FOS FRAT2 FSTL1 FURIN FYN GAB2 GABRB2 GAPDH GBP1 GCH1 GCKR GCLM GJA1 GJB2 GLP1R GMPPB GNA13 GNB1 GNB2 GNB4 GNB5 GNG10 GNG12 GNG13 GNG3 GOT2 GP1BA GPAM GPC1 GPC5 GPI GRAP2 GRIA4 GRIK4 GRIN1 GRM6 GRP GRSF1 GSR GSTA1 GTF2E2 GTF2H1 GTF2H2 GTF2H4 GUSB H1-4 H2AC6 H2AC7 H2AX H2AZ1 H2BC1 HADHA HBEGF HDAC1 HDAC11 HES1 HK3 HLA-DPA1 HLA-DPB1 HLA-DQA1 HLA-DQA2 HLA-G HMGCS1 HMMR HMOX1 HNF4A HSP90AA1 HSPA8 HTR4 IDH3G IDS IFNA17 IFNA5 IGFBP5 IL1R2 IL2RA IL2RB INHBC ISG15 ITGA2 ITGB3 JAK2 KARS1 KCNAB1 KCNK4 KIF2B KMO KNL1 KRAS LAT LDLR LIMS3 LMOD1 LPIN3 LSM10 LSM2 LYN MAGOH MAN1A1 MAP2K1 MAP2K2 MAP3K1 MAP3K7 MAPK1 MAPK11 MAPK12 MAPK14 MAPK3 MAPK8 MAPK9 MASP2 MAVS MBOAT4 MBTPS1 MCM2 MCM3 MCM6 MDM2 MGAT2 MGAT4C MMP1 MOGS MRE11 MTAP MTMR3 MUC2 MYH11 MYL1 NCBP1 NCBP2 NCOA2 NFKBIB NFYA NGF NLRC4 NOS1 NOTCH2 NOTCH3 NOTCH4 NPPA NRAS NTHL1 NTN1 NUP133 NUP155 NUP205 NUP214 OCLN OGG1 OGN ORC3 ORC4 ORC5 P2RY10 P2RY14 PAICS PAK1 PAK2 PAK5 PCSK1 PDE1B PDHX PDK3 PF4 PGM2 PI4KB PIGF PIGM PIK3C3 PIK3CA PIK3R3 PIKFYVE PLA2G1B PLA2G2A PLA2G2D PLA2G2F PLCB2 PNMT PNP POLB POLD1 POLD3 POLR1C POLR2A POLR2C POLR2E POLR2G POLR2L POLR3A PPCS PPP1CA PPP1CB PPP1R15A PPP2CB PPP2R1A PPP2R3B PRIM2 PRKAA1 PRKAG1 PRKCA PRKCSH PRLR PROS1 PSEN2 PSMA1 PSMA2 PSMA3 PSMA4 PSMA6 PSTPIP1 PTGDR PTGIR PTK2 PTPN2 QTGAL RAC1 RAF1 RAP1GAP RELA RFC3 RHO RHOA RIPK2 RPA2 RPS27A RPS6 SCN1B SEMA4A SIRPG SKIL SLC13A3 SLC15A2 SLC16A8 SLC17A7 SLC22A2 SLC22A4 SLC27A2 SLC29A1 SLC2A6 SLC30A8 SLC32A1 SLC38A2 SLC38A4 SLC39A2 SLC44A2 SLC6A18 SLC9A1 SLCO1A2 SLCO3A1 SMUG1 SNRPF SQSTM1 SRC SRD5A2 STAT1 STX2 SULT1C2 SYN3 SYT1 TCP1 TICAM1 TLR3 TLR7 TNFRSF10B TRAF6 TRIB3 TRPC5 TRPC6 TSC1 TSHB TUBA1C TUBGCP5 TYMP UBA52 UNC5A VEGFB VPS37C
Column: pone.0123047.s007.xlsx-Table_S6_C2_CPREACTOME_trt_5_--Unnamed_18

Genes (509): ABCA9 ABCB1 ABCD2 ABCG8 ACLY ADCY5 ADCY6 ADCY7 ADCY9 ADCYAP1 ADH7 ADORA1 ADRA1B ADRA2A ADRB1 AFMID AGO2 AGPAT3 AGRN AK5 AKAP1 AKT2 AKT3 ALDH2 ALG2 ALG5 AMY1B ANAPC11 ANAPC4 ANAPC5 AP2A2 AP2B1 AP2M1 AP4B1 AP4E1 APOA1 APOA2 APOC2 APRT AQP1 AQP9 ARHGAP11B ARHGEF11 ARHGEF16 ARHGEF17 ARHGEF2 ARHGEF9 ARSI ASAH1 ASB1 ATP1A2 ATP1A3 ATP5PD ATP5PF ATP6V1B1 ATP6V1B2 ATRIP AVP AVPR2 B3GNT2 B4GALT1 B4GALT4 B4GALT5 BAX BCHE BCL2L1 BID BMP1 BRPF3 BTRC C5 CACNB4 CACNG8 CAMK2A CAMK2D CASP4 CASP8 CAV1 CCL25 CCNB1 CCT8 CD3D CD3G CD79A CDC16 CDC20 CDC23 CDC25A CDC26 CDC42 CDC6 CDC7 CDH1 CDH13 CDH2 CDK7 CDKN1A CDKN1B CDKN2A CDS1 CDX2 CEBPD CENPO CEP164 CEP192 CFHR3 CH25H CHPF CHRM2 CHRNB2 CHRND CHST7 CHUK CLDN19 CLP1 CLTA CNOT4 CNOT7 CNPY3 COL13A1 COL14A1 COL4A1 COX7A2L CPSF2 CPT1A CRAT CREB1 CREBBP CRH CRP CRY2 CS CSF2RA CSNK1G2 CSNK2B CSTF1 CSTF2 CTNNB1 CYLD CYP19A1 CYP24A1 CYP39A1 CYP46A1 CYP8B1 DBF4 DBT DCN DCP1B DDX11 DEFA6 DEFB106A DGKK DHFR DHPS DHX38 DLL4 DMC1 DNM2 DPYSL2 DUSP3 DUSP4 DUSP6 E2F1 E2F4 E2F5 EEF1E1 EGF EIF2AK3 EIF2B2 EIF3F EIF4A2 EIF4E3 EIF4EBP1 ELOVL3 ELOVL5 ENAH ENO3 ENOPH1 EPO ERBB4 ERCC2 ERCC3 ERCC6 EXOSC1 EXOSC3 EXOSC6 EXOSC7 EXOSC8 F5 FADS2 FANCD2 FBXL3 FEN1 FGB FGF1 FGF20 FGF22 FGF23 FGF3 FGF4 FGF5 FGF8 FGF9 FLAD1 FOS GABBR1 GABRB3 GAPDHS GBF1 GBP2 GCG GCHFR GDF1 GGCT GJA10 GJB3 GLP2R GMNN GMPR GNA14 GNAI1 GNAL GNB2 GNB3 GNB5 GNG10 GNG11 GNG13 GNG2 GNG4 GNPNAT1 GP1BB GPAT2 GPAT4 GPC6 GPR119 GPT GRB2 GREM2 GRIK5 GRIN1 GRIN2A GRIP2 GRK2 GRM7 GSK3A GSTA2 GTF2F1 GTF2H1 GTF2H2 GTF2H3 GUK1 H2AC7 H2AC8 H2AX H2AZ1 H2BC3 H3-3A HADHB HDAC2 HEPH HGS HLA-A HLA-DPA1 HLA-DPB1 HLA-DQA1 HLA-DQA2 HLA-DRB1 HMGB1 HMOX2 HNF1A HNF4G HPSE HRAS HSD17B7 HTR5A HYAL1 IDH1 IDUA IFI27 IFNA2 IFNA6 IGFBP6 IL1RAP IL2RB IL2RG INHBE INS ITGA1 ITGB1 JUN JUNB KCNAB2 KCNK6 KIF2C KYNU LARS2 LCK LDLRAP1 LEP LSM11 LSM3 LYN MAGED1 MAGI2 MAN1A2 MAOA MAP2K2 MAP3K14 MAPK1 MAPK13 MAPK14 MAPK3 MAPK7 MAPK9 MAPKAPK2 MAPT MAVS MBL2 MBTPS2 MCM3 MCM4 MCM7 MDC1 MET MGAT3 MGAT5 MLST8 MMP10 MOB1A MTM1 MTMR6 MUC21 MYH14 MYL2 MYO18A MYO6 NBN NCBP1 NCBP2 NCOA3 NELFB NFKB2 NFYB NLRP1 NOD1 NOS2 NOS3 NOTCH3 NOTCH4 NRAS NRP1 NT5C NUP107 NUP153 NUP188 NUP210 NUP35 ODC1 OGG1 OMD ORAI1 ORC4 ORC5 ORC6 P2RY11 P2RY2 PACS1 PAK1 PAK2 PARVA PCNA PCSK1 PCYT1A PCYT2 PDE2A PDIA3 PDK1 PDK4 PDPK1 PF4V1 PFAS PFDN1 PHKA1 PIGG PIGN PIK3C2A PIK3CB PIK3R4 PKP1 PLA2G2A PLA2G2D PLA2G2E PLA2G4A PLCB3 POLD2 POLD4 POLR1D POLR2B POLR2D POLR2F POLR2H POLR3A POLR3B PPARA PPIA PPP1CC PPP1R1B PPP2R1A PPP2R1B PRIM1 PRKAA2 PRKAG2 PRKCSH PROZ PSEN1 PSENEN PSMA1 PSMA2 PSMA3 PSMA4 PSMA5 PSMA7 PTGER1 PTK2 PTPN6 PYCARD RAC1 RAF1 RALA RAP1A RAP1GAP2 RBX1 RELA RFC2 RFC4 RIGI RIPK1 RND1 RNF135 RPA3 RPS27A RPS6KB1 RRH SCN2A SEC11A SEMA5A SKAP2 SLC13A5 SLC15A3 SLC17A8 SLC22A3 SLC22A5 SLC25A16 SLC27A5 SLC29A2 SLC2A7 SLC31A1 SLC38A5 SLC39A3 SLC44A3 SLC47A1 SLC5A5 SLC6A1 SLC6A19 SLCO1B1 SLCO4A1 SMAD2 SMUG1 SNAP25 SNRPG SNU13 SPDL1 SQSTM1 SRD5A3 STAB2 STAT3 STAT5A STS STX3 SULT1C4 SYT1 TBXA2R TDG TICAM2 TKFC TLR4 TLR8 TNFRSF1A TRAF6 TRPC6 TRPC7 TSC2 TSHR TUBA1A TUBA3C TUBGCP6 UBE2N UGGT1 UNC5B UPB1 USP1 VAC14 VAMP2 VEGFC VPS37D XDH YES1 YWHAB
Column: pone.0123047.s007.xlsx-Table_S6_C2_CPREACTOME_trt_5_--Unnamed_19

Genes (479): ABCB1 ABCB10 ABCD3 ABHD5 ACOX1 ADCY6 ADCY7 ADCY8 ADCYAP1 ADCYAP1R1 ADORA3 ADRA1D ADRA2B ADRB2 AGMAT AGO3 AGPAT4 AHCY AKAP10 AKAP5 AKT1 AKT3 ALB ALG3 ALG6 AMPD1 AMY1C ANAPC13 ANAPC5 ANAPC7 AP2B1 AP2M1 AP2S1 AP4E1 APOA2 APOA5 APOC3 AQP10 AQP2 ARF1 ARHGAP12 ARHGEF12 ARHGEF17 ARHGEF18 ARHGEF3 ARSJ ASAH2 ASB11 ATIC ATP1A3 ATP1A4 ATP5ME ATP5MF ATP6V1B2 ATP6V1C1 AVPR1A B3GNT3 B4GALT5 BBC3 BDKRB1 BIRC2 BMF BUB1B C1GALT1 C6 CALM1 CALR CAMK2A CAMK2B CASP1 CASP8 CASP9 CCL27 CCNA1 CCNC CCNH CD2 CD3E CD4 CD79B CDC16 CDC20 CDC23 CDC25B CDC26 CDC45 CDH1 CDH10 CDH15 CDH24 CDK1 CDK2 CDKN1B CDKN2B CDS2 CENPP CEP192 CEP250 CETP CFI CHEK1 CHPF2 CHRM3 CHRNB3 CHRNE CHST9 CKS1B CLDN2 CLP1 CLTC CNOT6 CNOT8 CNTN2 COL14A1 COL15A1 COL4A2 COX7B CPSF3 CREB1 CREBBP CRHR2 CROT CSF2RB CSK CSTF2 CSTF3 CTDP1 CUL1 CYC1 CYP11A1 CYP21A2 CYP26A1 CYP27A1 CYP27B1 CYP46A1 CYP51A1 DBP DCP2 DEFB1 DEFB106B DEGS1 DGKQ DLD DNER DOHH DPYSL3 DUSP4 DUSP6 DUSP7 E2F1 E2F4 E2F5 EGFR EGR1 EIF2B3 EIF2S1 EIF4A3 EIF4G1 ELOC ELOVL4 ELOVL6 EPRS1 ERCC3 ERCC8 EREG ETHE1 EVL EXOSC2 EXOSC4 EXOSC7 EXOSC8 EXOSC9 EXT1 EZR F11R F7 FANCE FBP1 FBXL3 FBXL5 FBXO5 FGF1 FGF10 FGF22 FGF23 FGF3 FGF4 FGF5 FGF6 FGF9 FGFR1 FGFR3 FGG FKBP6 FOXO1 FPGS GABBR1 GABBR2 GABRG2 GBP4 GCGR GGT1 GINS1 GJA3 GJB4 GMPR2 GNA15 GNAI2 GNAS GNB3 GNB4 GNG10 GNG11 GNG12 GNG2 GNG3 GNG5 GOT1 GP5 GPC1 GPD1 GPT2 GRIN1 GRIN2A GRIN2B GRM8 GRP GSTA3 GTF2A1 GTF2F1 GTF2F2 GTF2H2 GTF2H3 GTF2H4 H2AC14 H2AC8 H2AZ1 H3-3A HARS1 HCK HDAC3 HELZ2 HIF1A HK1 HLA-B HLA-DPB1 HLA-DQA1 HLA-DQA2 HLA-DRB1 HLA-DRB3 HMGB2 HNF1B HPSE2 HS2ST1 HSD17B4 HSP90AA1 HSPA5 HTR6 HUS1 HYAL2 IAPP IDH2 IDI1 IFI35 IFNA21 IFNA7 IKBKB IKBKG IL1RN IL2RG IL3 ITGA2B ITGB5 KAT2A KCNAB3 KCNK7 KIF3B KIF5B KLK3 KRAS LCK LCP2 LEFTY1 LHB LIPC LSM4 LYN MALT1 MAN1C1 MAP2K6 MAP3K8 MAPK1 MAPK14 MAPK3 MAPKAPK3 MARS2 MCEE MCM4 MCM5 MCM8 MDM2 MED1 MEF2A MGAT4A MIP MMP11 MNAT1 MOB1B MPI MRE11 MTMR1 MTOR MUC3B MYH10 MYH11 MYH9 MYL3 NCALD NCAN NCBP1 NCBP2 NCK1 NCOA6 NELFB NFKB2 NFKBIA NFYA NGF NLRC5 NLRP3 NME1 NOD2 NOS3 NOTCH4 NRAS NT5C1A NTRK1 NUDT21 NUP107 NUP133 NUP155 NUP205 NUP214 NUP37 ORC5 ORC6 P2RX1 P2RY12 P2RY4 PAK2 PAOX PARVB PCNA PCYT1B PDE3A PDK2 PDP1 PFDN2 PFKFB1 PHOSPHO1 PI4K2A PIGH PIGO PIK3C2G PIK3CA PIK3CD PIKFYVE PLA2G2D PLA2G2E PLA2G2F PLA2G4C PLA2G7 PLEC PLXNA1 POLB POLD3 POLR2A POLR2C POLR2E POLR2H POLR2I POLR3B POLR3C PPAT PPOX PPP2CA PPP2R1B PPP2R5A PRELP PRIM1 PRIM2 PRKAB1 PRKACA PRKAG3 PRKCA PRKCSH PRKG2 PROC PSEN2 PSMA1 PSMA2 PSMA3 PSMA4 PSMA5 PSMA6 PSMA8 PTGER2 RAB3A RAB6A RAC1 RAD50 RALB RAP1A RAP1B RAPGEF3 RFC3 RFC5 RIGI RIPK1 RNF135 ROBO1 RPS27A RPTOR RRAS S100A12 SCN2B SEC11C SEMA6A SH2B1 SH2B2 SHC1 SIKE1 SLC14A1 SLC15A4 SLC1A1 SLC22A6 SLC29A3 SLC2A8 SLC39A1 SLC39A4 SLC3A1 SLC44A4 SLC47A2 SLC5A6 SLC6A11 SLC6A2 SLCO1B3 SLCO4C1 SMAD3 SOCS1 SRC ST6GAL1 STAT5B STX1A STX4 SULT1E1 SUMF1 TDG TDO2 TH TJP1 TLR3 TLR9 TNFSF10 TRAF6 TRPC7 TUBA1B TUBA3D TXN TYK2 UBA52 UGGT2 UPP1 VAMP2 VAV1 VKORC1 XBP1 ZBTB32 ZNF473
Column: pone.0123047.s007.xlsx-Table_S6_C2_CPREACTOME_trt_5_--Unnamed_20

Paper: PMC4386824 (part 10 of 41)
